Paper: PMC7076864
Gene lists read by software from the paper's tables and supplementary files (Rummagene). Names were converted to human gene symbols, whatever the organism studied; row order is not kept.

Column: 12906_2019_2712_MOESM1_ESM.docx-0-Gene_Name
Caption: The phenolic acids received a total of 42 targets (Additional file **1**)  Additional file 1: Table S1. The targets’ information of phenolic acids
Genes (42): ACE STAT1 PDE5A KDM4A EDNRB CDK2 EHMT2 SRC SMAD3 ALOX5 TGFB1 GLS CASP1 F10 MPO PTGS2 AOX1 CDK5 NPC1L1 NR1I2 AGTR1 RAB9A POLI BRAF ESR1 LCK S100B EDNRA MTTP RXRA SMAD2 NR3C2 PPARA HMGCR HMOX1 BAZ2B PTPN1 F2 KDM4E STAT3 STAT5B CYP3A4

Column: 12906_2019_2712_MOESM2_ESM.docx-0-Gene_Name
Caption: The phenolic acids received a total of 4**2**  Additional file 2: Table S2. The targets’ information of tanshinones
Genes (83): SMAD3 TERT MBNL1 FSD1 CES2 SLCO1B3 PTPN6 NR3C1 MAPK1 PTPN1 GMNN BRCA1 TP53 NOS2 INS CCND1 AR ATXN2 NFE2L2 ALOX12 TNF CYP3A4 RECQL MAPT CBX1 POLH EHMT2 KDM4A CGA POLK NPSR1 WRN CDK2 PIN1 BLM ATF3 TDP1 PDE5A STAT3 USP1 CXCL8 APAF1 ALDH1A1 ATAD5 NOS3 RGS4 POLI BAZ2B ACHE MEN1 KAT2A KMT2A CES1 FSD1L EDN1 PTGS2 PTPRC CASP3 HSD17B10 GNAS KDM4E VDR POLB L3MBTL1 PPARG PTPN2 SLCO1B1 PTPRF HPGD FEN1 THRB TARDBP BCHE LMNA NR1I2 CYP2C9 GLP1R IDH1 HSD17B1 PTPN11 PGR PTPN9 AKR1B1
